Paper: PMC12903527
Source: Rummagene, which extracts columns of genes from supplementary tables. Genes are given as human symbols even where the study used another organism, and not in the table's order.

Column: 40360_2026_1084_MOESM1_ESM.docx-0-Protein; 40360_2026_1084_MOESM1_ESM.docx-1-Protein; 40360_2026_1084_MOESM1_ESM.docx-2-Protein
Genes (5): EGFR ESR1 MAPK3 MMP9 PTGS2
